Gene lists read by software from the paper's tables and supplementary files (Rummagene). Names were converted to human gene symbols, whatever the organism studied; row order is not kept.

Genes (283): ABL1 ABL2 ACACA ACVR1 ACVR1B AKT1 AKT1S1 AKT2 AKT3 APH1A ARAF ARFGAP1 ATM ATR AURKA AURKB BACE1 BAZ2A BCL2L1 BCL2L2 BCR BIRC2 BIRC3 BIRC5 BIRC6 BMPR1A BRAF BRD1 BRD2 BRD4 BRPF1 BRPF3 CASP2 CASP3 CASP4 CASP6 CASP7 CASP8 CASP9 CCND1 CDC42 CDC7 CDK1 CDK10 CDK12 CDK16 CDK19 CDK2 CDK4 CDK5 CDK6 CDK7 CDK8 CDK9 CFLAR CHEK1 CHEK2 CPSF3 CRBN CREBBP CRTC2 CSNK1D CSNK2A1 CUL4A DDB1 DDR1 DHFR DHODH DNMT1 DNMT3A EGFR EGLN1 EGLN2 EHMT1 EHMT2 ENO2 EP300 EPHA2 EPHB4 ERBB2 ERBB3 EZH2 FASN FDPS FDX1 FGFR1 FKBP1A FTO FYN GABBR1 GART GSK3B HDAC1 HDAC10 HDAC11 HDAC2 HDAC3 HDAC5 HDAC6 HDAC9 HMGCR HRAS HSF1 HSP90AA1 HSP90AB1 IDH1 IDH2 IGF1R IKBKB ISG15 JAK1 KDM1A KDM6A KDM6B KEAP1 KIF11 KMT5A KRAS LIMK1 LIMK2 LOXL2 LYN MAP2K1 MAP2K2 MAP2K3 MAP2K4 MAP2K5 MAP2K7 MAP4K2 MAP4K5 MAPK1 MAPK14 MAPK3 MAPK7 MAPK8 MAPK9 MAPKAP1 MAPKAPK2 MCL1 MDM2 MDM4 MET MKNK1 MKNK2 MLST8 MTOR MYLK NAMPT NAT10 NCSTN NFKB1 NFKB2 NPM1 NR3C1 PAK1 PAK2 PARP1 PARP2 PDGFA PDK1 PDPK1 PI4KA PIK3C2A PIK3C3 PIK3CA PIK3CB PIK3R1 PIK3R3 PIK3R4 PIKFYVE PIM1 PIM2 PIM3 PKD1 PKD2 PLK1 PLK3 PLK4 PNKP POLA1 POLA2 POLD1 POLD2 POLD3 POLD4 POLE POLE2 POLE3 PPIA PPM1D PPP3CA PRIM1 PRIM2 PRKAA1 PRKAB1 PRKAB2 PRKACA PRKACB PRKAG2 PRKCA PRKCD PRKCI PRKCZ PRKD3 PRKDC PRMT5 PSEN1 PSEN2 PSENEN PSMA1 PSMA5 PSMA7 PSMB8 PSMC4 PSMD1 PSMD14 PSMD6 PTK2 PTK2B RAC1 RAC2 RAC3 RAD51 RAF1 RALA RBX1 RELA RICTOR RIPK1 ROCK1 ROCK2 RPS6KA1 RPS6KA3 RPSA RPTOR RRM1 RRM2 RRM2B SCD SGK1 SIRT1 SIRT2 SIRT3 SIRT5 SIRT6 SIRT7 SMAD2 SMAD3 SMARCA2 SMARCA4 SPHK1 SRC SRF STAT3 STK11 TAB1 TGFBR1 TGFBR2 TNKS TOP1 TOP1MT TOP2A TOP2B TP53 TTK TUBA1A TUBA4A TUBB TUBB2A TUBB2B TUBB3 TUBB4B TUBB6 TYK2 TYMS USP1 USP47 USP7 VEGFA VEGFB WEE1 XIAP YES1
Column: supplementary_tables_bib_170425_bbaf255.xlsx-S1-Unnamed_1

Genes (2294): AATF ABCA2 ABCB10 ABCB7 ABCC1 ABCC3 ABCC4 ABCC5 ABCE1 ABL1 ABL2 ACACA ACADM ACAT1 ACLY ACO1 ACOX1 ACP1 ACSL3 ACTB ACTG1 ACTL6A ACTN1 ACTN4 ACTR10 ACTR1A ACTR2 ACTR3 ACTR5 ACTR8 ACVR1 ADAM10 ADAM9 ADCY3 ADCY7 ADD1 ADIPOR1 ADIPOR2 ADM AFF1 AGGF1 AGL AGO2 AGO4 AGR2 AGRN AHCTF1 AHNAK AHR AHSA1 AIFM1 AIFM2 AIMP1 AKAP1 AKAP10 AKAP12 AKAP13 AKAP8 AKAP9 AKIP1 AKR7A2 AKT1 AKT1S1 AKT2 ALAS1 ALCAM ALDH1A3 ALDH9A1 ALDOA ALKBH3 ALKBH5 ALMS1 ALYREF AMIGO2 AMOTL2 ANAPC10 ANAPC11 ANAPC15 ANAPC2 ANAPC4 ANAPC5 ANKS6 ANXA1 ANXA2 ANXA4 ANXA5 AP2A1 AP2A2 AP2B1 AP2M1 AP2S1 AP3B1 APAF1 APC APEX1 APLP2 APP APPL1 AQR ARAF ARAP1 ARF1 ARF4 ARF6 ARFGAP3 ARFGEF1 ARFGEF2 ARFIP2 ARHGAP1 ARHGAP10 ARHGAP19 ARHGAP21 ARHGAP35 ARHGDIA ARHGDIB ARHGEF1 ARHGEF11 ARHGEF12 ARHGEF7 ARID1A ARID1B ARID4A ARIH1 ARIH2 ARL1 ARL2 ARL6IP5 ARNT ARPC1A ARPC1B ARPC3 ARPC4 ARPP19 ARRB1 ARRB2 ASAH1 ASAP1 ASB7 ASF1A ASF1B ASH1L ASH2L ASNS ASPH ASS1 ASXL1 ATF4 ATF6 ATG13 ATG16L1 ATG3 ATG4B ATG5 ATG7 ATG9A ATM ATMIN ATP2A2 ATP2B4 ATP2C1 ATP5F1B ATP5F1D ATP6V1A ATP6V1B2 ATR ATRX ATXN10 ATXN3 AURKA AURKB AXIN1 AXL B2M BAG3 BAG5 BAIAP2 BAK1 BAP1 BARD1 BAX BAZ1A BAZ1B BAZ2A BCAR1 BCAR3 BCAS2 BCCIP BCKDK BCL10 BCL2L1 BCL2L11 BCL2L12 BCL3 BCL6 BCL9L BCOR BCR BDP1 BECN1 BET1L BID BIRC2 BIRC3 BIRC5 BIRC6 BMAL2 BMI1 BMPR2 BNIP3L BRAF BRAP BRAT1 BRCA1 BRCA2 BRD1 BRD2 BRD4 BRD7 BRD8 BRK1 BRMS1 BRPF1 BRPF3 BRWD1 BSG BTBD7 BTF3 BTG2 BUB1 BUB1B BUB3 BYSL C1GALT1 C1QBP C1R C1S CABIN1 CAD CALR CALU CAMK2D CAMK2G CAMKMT CAMLG CAND1 CANX CAP1 CAPN1 CAPN2 CAPN7 CAPNS1 CAPZA1 CAPZA2 CAPZB CARD10 CARM1 CASC3 CASK CASP2 CASP3 CASP6 CASP7 CASP8 CASP9 CAST CAV1 CAV2 CAVIN1 CAVIN3 CBFB CBL CBS CBX1 CBX2 CBX3 CBX4 CBX5 CBX8 CCAR1 CCAR2 CCDC88A CCDC88C CCN1 CCN2 CCNA2 CCNB1 CCNB2 CCNC CCND1 CCND3 CCNE1 CCNE2 CCNF CCNG1 CCNG2 CCNH CCNL1 CCNL2 CCNT1 CCNT2 CCT2 CCT3 CCT5 CCT8 CD109 CD151 CD164 CD276 CD2AP CD44 CD46 CD59 CD63 CD81 CD9 CDC16 CDC20 CDC23 CDC25A CDC25B CDC25C CDC26 CDC27 CDC34 CDC37 CDC40 CDC42 CDC45 CDC5L CDC6 CDC7 CDC73 CDCA2 CDCA7 CDCA8 CDCP1 CDH1 CDH2 CDK1 CDK12 CDK19 CDK2 CDK2AP2 CDK4 CDK5 CDK5RAP2 CDK6 CDK7 CDK8 CDK9 CDKN1A CDKN1B CDKN2A CDKN2C CDKN3 CDT1 CEBPB CEBPD CELF1 CENPA CENPC CENPE CENPF CENPH CENPI CENPK CENPL CENPM CENPO CENPT CENPX CEP131 CEP152 CEP170 CEP192 CEP290 CEP55 CEP57 CEP63 CEP72 CEP78 CETN2 CFLAR CHAF1A CHAF1B CHCHD3 CHD1 CHD3 CHD4 CHD6 CHD8 CHD9 CHEK1 CHEK2 CHMP1A CHMP2A CHMP4B CHMP6 CHMP7 CHTF18 CHTOP CHUK CIT CKAP5 CKS1B CKS2 CLASP1 CLASP2 CLCN3 CLCN6 CLDN1 CLDN4 CLIP1 CLK2 CLSPN CLTC CNBP CNOT3 CNOT4 CNOT7 COG2 COG3 COG4 COG5 COG6 COG7 COG8 COIL COL1A1 COL4A2 COL7A1 COMMD10 COMMD5 COMMD7 COMMD8 COPA COPE COPS2 COPS3 COPS4 COPS5 COPS7A COPS7B COPS8 COQ9 CORO1A CORO1B COX16 COX4I1 COX8A CPAP CPNE1 CPSF1 CPT1B CRABP2 CRBN CREB1 CREB3 CREBBP CRIM1 CRK CRTC2 CRY2 CSDE1 CSF1 CSK CSNK1A1 CSNK1D CSNK1E CSNK2A1 CSNK2A2 CSPP1 CST3 CSTB CTBP1 CTBP2 CTCF CTDP1 CTDSP2 CTH CTNNA1 CTNNB1 CTNND1 CTPS1 CTSB CTSD CTTN CTTNBP2NL CUL1 CUL2 CUL3 CUL4A CUL4B CUL7 CUL9 CUX1 CYBA CYCS CYFIP2 CYLD CYP51A1 CYTH2 CYTH3 DAB2 DAB2IP DAG1 DAP DAP3 DAPK1 DAPK3 DAXX DBF4 DBNL DBP DCAF13 DCBLD2 DCK DCTN1 DCTN3 DCTN4 DCTN5 DCTN6 DCUN1D1 DCUN1D2 DDAH1 DDB1 DDB2 DDIT3 DDR1 DDT DDX1 DDX17 DDX20 DDX21 DDX28 DDX39A DDX39B DDX3X DDX49 DDX5 DDX6 DEAF1 DEK DENND1A DENND2B DEPDC1 DFFA DGCR8 DGKA DHCR7 DHFR DHODH DHX34 DHX36 DHX37 DHX38 DHX9 DIAPH1 DIAPH3 DICER1 DIS3 DKK3 DLAT DLD DLG1 DLG4 DLG5 DLGAP5 DMPK DMTF1 DNA2 DNAJA2 DNAJA3 DNAJB1 DNAJB6 DNM1 DNM1L DNM2 DNMT1 DNMT3A DNTTIP1 DOCK1 DOCK6 DOCK7 DOLK DOT1L DPAGT1 DPF2 DPY30 DPYSL2 DPYSL3 DRAP1 DROSHA DSCC1 DSE DSG2 DSN1 DSP DTL DTNBP1 DUSP22 DUSP3 DUSP5 DUT DVL1 DVL2 DVL3 DYNC1H1 DYNC1LI1 DYNC1LI2 DYNLL1 DYNLL2 DYNLT1 DYRK1A DYRK2 E2F1 E2F3 E2F4 E2F6 E2F8 E4F1 EBNA1BP2 ECT2 EED EEF1A1 EEF1G EEF2 EFEMP1 EGFR EGLN1 EGLN2 EGR1 EHD1 EHD2 EHMT1 EHMT2 EIF2AK1 EIF2AK2 EIF2B5 EIF2S1 EIF3A EIF3B EIF3C EIF3D EIF3E EIF3H EIF3I EIF3J EIF3K EIF3M EIF4A1 EIF4A2 EIF4A3 EIF4E EIF4G1 EIF4G2 EIF4G3 EIF5 EIF5B ELAVL1 ELF2 ELF4 ELL ELL2 ELOC EMD EME2 EMG1 ENDOG ENO1 ENO2 EP300 EP400 EPAS1 EPB41 EPB41L5 EPCAM EPHA2 EPHB2 EPHB4 EPN1 EPOR EPS15 ERBB2 ERBB3 ERCC1 ERCC3 ERCC5 ERCC6 ERCC6L ERCC8 ERO1A ERRFI1 ESCO1 ESCO2 ESRP1 ESRRA ETS1 ETS2 ETV4 EXO1 EXOC1 EXOC2 EXOC3 EXOC4 EXOC5 EXOSC10 EXOSC2 EXOSC3 EXOSC4 EXOSC5 EXOSC6 EXOSC9 EXT1 EYA3 EZH1 EZH2 EZR F2RL1 F3 FAAP100 FADD FAF1 FAH FAM20C FAM3A FANCC FANCD2 FANCF FANCG FANCI FANCL FAS FASN FASTK FAT1 FAU FBH1 FBL FBXL14 FBXO11 FBXO22 FBXO28 FBXO31 FBXO5 FBXW11 FBXW2 FBXW7 FCF1 FCHO2 FDFT1 FDPS FEN1 FERMT2 FGFR1 FH FHL2 FIP1L1 FKBP1A FKBP4 FKBP5 FLCN FLII FLNA FLNB FLOT1 FLOT2 FN1 FNBP1 FNDC3B FOS FOSB FOSL1 FOXK1 FOXK2 FOXM1 FOXO3 FOXP1 FRAT2 FRS2 FSTL1 FSTL3 FTH1 FTO FTSJ3 FUBP1 FUCA2 FUS FUT8 FXR1 FYN FYTTD1 FZD6 FZR1 G3BP1 G6PD GABARAP GABARAPL1 GABARAPL2 GABPA GABPB1 GADD45A GADD45B GALNS GALNT11 GANAB GAPDH GART GATAD2B GBA2 GBF1 GCC1 GCC2 GDF15 GEMIN2 GEMIN4 GEMIN5 GEMIN6 GEMIN7 GFER GGA3 GGPS1 GINS3 GIPC1 GIT1 GLE1 GLIPR1 GLRX3 GLRX5 GLUD1 GMDS GMNN GNA12 GNA13 GNAI1 GNAI3 GNAQ GNB2 GNB4 GNB5 GNG12 GOLGA1 GOLGA2 GOLGA4 GOLGA5 GOLGB1 GOLIM4 GOPC GORASP1 GORASP2 GOSR1 GPHN GPRC5A GPS1 GPX1 GPX4 GRB10 GRB2 GRK2 GRK6 GRWD1 GSDME GSK3A GSK3B GSKIP GTF2A1 GTF2A2 GTF2B GTF2E2 GTF2F1 GTF2F2 GTF2H1 GTF2H3 GTF2H4 GTF2I GTSE1 H2AX HASPIN HAUS1 HAUS5 HAUS6 HAUS7 HBS1L HCFC1 HDAC1 HDAC10 HDAC2 HDAC3 HDAC5 HDAC6 HDAC9 HDGF HEATR1 HEBP1 HELLS HES6 HEXIM1 HGS HIF1A HIGD1A HIPK1 HIPK2 HIRA HK2 HLA-A HLA-B HLA-C HMGA1 HMGA2 HMGB1 HMGB2 HMGCR HMGN1 HMMR HNRNPA0 HNRNPA1 HNRNPA2B1 HNRNPA3 HNRNPAB HNRNPC HNRNPD HNRNPF HNRNPH1 HNRNPL HNRNPM HNRNPR HNRNPU HNRNPUL1 HRAS HSBP1 HSCB HSD17B10 HSF2 HSP90AA1 HSP90AB1 HSP90B1 HSPA13 HSPA4 HSPA5 HSPA8 HSPA9 HSPB1 HSPD1 HTRA2 HTT HUS1 HYOU1 IBTK ICAM1 ID1 ID3 IDE IDH1 IDI1 IFI35 IFIH1 IFITM1 IGF1R IGF2BP3 IGF2R IGFBP3 IGFBP7 IKBKB IKBKE IKBKG IL6ST ILF3 ILK INCENP ING1 ING2 ING3 ING4 ING5 INO80 INPP4A INPP5F INPPL1 INSIG1 INTS1 INTS12 INTS13 INTS2 INTS3 INTS4 INTS5 INTS7 INTS8 INTS9 IP6K2 IPO13 IPO7 IQGAP1 IQGAP3 IRAK1 IREB2 IRF2 IRF2BP2 IRF3 IRF7 IRF9 ISG15 ITCH ITGA2 ITGA3 ITGA5 ITGA6 ITGAV ITGB1 ITGB3BP ITGB4 ITGB5 ITPR1 ITSN1 ITSN2 JADE2 JAG2 JAK1 JARID2 JDP2 JUN JUNB JUND JUP KAT2A KAT5 KAT6A KAT7 KAT8 KATNB1 KDELR2 KDELR3 KDM1A KDM2A KDM2B KDM3A KDM4B KDM5A KDM5B KDM6A KDM6B KEAP1 KHDRBS1 KHSRP KIDINS220 KIF11 KIF14 KIF15 KIF18A KIF20A KIF23 KIF2A KIF2C KIF4A KIF5B KIN KIRREL1 KLC1 KLF10 KLF13 KLF4 KLF5 KLHL21 KLHL24 KMT2A KMT2C KMT2D KMT2E KNTC1 KPNB1 KRAS KRT19 KSR1 L1CAM L3MBTL2 LAMA3 LAMA5 LAMB1 LAMB2 LAMB3 LAMC1 LAMC2 LAMTOR3 LAMTOR5 LARP6 LASP1 LATS1 LBR LDHA LDLRAP1 LETM1 LGALS1 LIAS LIF LIG1 LIMK1 LIMK2 LIMS1 LIN37 LLGL1 LMNA LMNB1 LMNB2 LMTK2 LNPEP LOXL2 LPP LRP1 LRP6 LSS LTB4R LTBP1 LTBR LYAR LYN MAD2L1 MADD MAF1 MAFG MAN2A1 MAP1B MAP1LC3B MAP2K1 MAP2K2 MAP2K3 MAP2K4 MAP2K5 MAP2K7 MAP3K1 MAP3K11 MAP3K2 MAP3K3 MAP3K4 MAP3K7 MAP4 MAP4K3 MAP4K5 MAPK1 MAPK11 MAPK12 MAPK14 MAPK3 MAPK6 MAPK7 MAPK8 MAPK9 MAPKAP1 MAPKAPK2 MAPKAPK5 MAPRE1 MAPRE3 MARK2 MARK3 MARK4 MASTL MAT2A MAX MAZ MBD1 MBD2 MBD3 MBNL1 MBTPS1 MBTPS2 MCL1 MCM10 MCM2 MCM3 MCM4 MCM5 MCM6 MCM7 MCOLN1 MCRS1 MDC1 MDM2 MDM4 ME1 ME2 MECP2 MED1 MED12 MED14 MED28 MEF2A MELK MELTF MEN1 MET MGA MIA3 MIS12 MKLN1 MKNK1 MKNK2 MLH1 MLLT1 MLLT3 MLLT6 MLST8 MMP14 MMP15 MMP2 MNAT1 MND1 MOK MPHOSPH6 MPRIP MPZL1 MRE11 MRGBP MRPL11 MRPL13 MRPS11 MRPS7 MSH2 MSH5 MSL2 MSN MT2A MTA1 MTA2 MTBP MTDH MTIF2 MTM1 MTMR4 MTNAP1 MTOR MTREX MTUS1 MUS81 MVD MVK MXD3 MYADM MYBBP1A MYBL1 MYBL2 MYC MYCBP2 MYD88 MYH10 MYH9 MYL12A MYL12B MYLK MYO1C MYOF MZF1 N4BP1 NAA15 NABP1 NADSYN1 NAMPT NAT10 NBN NCAPD2 NCAPD3 NCAPG2 NCAPH NCBP1 NCBP2 NCK1 NCOA1 NCOA2 NCOA6 NCOR1 NCOR2 NCSTN NDC1 NDC80 NDEL1 NDFIP1 NDST1 NDUFAF2 NDUFS2 NDUFV2 NEDD4 NEDD4L NEDD8 NEDD9 NEK2 NELFA NEO1 NF1 NF2 NFAT5 NFATC3 NFE2L2 NFKB1 NFKB2 NFKBIA NFRKB NFYA NFYB NFYC NHERF1 NHP2 NIP7 NIPBL NISCH NKIRAS2 NLK NME1 NME1-NME2 NNMT NOB1 NOC4L NOL11 NOL12 NOL6 NOL9 NONO NOP16 NOP53 NOP56 NOTCH1 NOTCH2 NPAS2 NPC1 NPEPPS NPM1 NQO1 NR1D1 NR1H2 NRAS NRF1 NRIP1 NRP1 NSD1 NSD3 NSF NSL1 NSMCE2 NSUN2 NT5E NUBP1 NUBP2 NUCB1 NUCLEOLIN NUDC NUDT21 NUF2 NUP107 NUP153 NUP155 NUP160 NUP188 NUP205 NUP43 NUP50 NUP54 NUP62 NUP85 NUP88 NUP93 NUP98 NUSAP1 NUTF2 OAS1 OAS3 ODC1 OFD1 OGT OIP5 OPTN ORC1 ORC2 ORC5 OSGEP OSTF1 OXSR1 P4HB PABPC1 PABPN1 PACS2 PAF1 PAFAH1B1 PAK1 PAK2 PAK4 PALB2 PALLD PAPOLA PARG PARK7 PARP1 PARP2 PARP9 PARVA PAWR PAXIP1 PBK PBRM1 PCBP1 PCBP4 PCGF5 PCGF6 PCLAF PCM1 PCNA PCNT PCOLCE PCTP PDCD10 PDCD6 PDGFA PDHA1 PDHB PDHX PDIA3 PDLIM2 PDLIM7 PDP1 PDPK1 PEA15 PEPD PER1 PERP PES1 PEX2 PFDN5 PFKFB4 PFKL PFKM PFN1 PFN2 PGAM1 PGK1 PHAX PHB1 PHB2 PHC3 PHF11 PHF19 PHF20 PHKA2 PIAS1 PIAS2 PIAS4 PICALM PICK1 PIF1 PIK3C2A PIK3C3 PIK3CA PIK3CB PIK3R1 PIK3R4 PIM1 PIM2 PIN1 PINK1 PINX1 PIP5K1A PITPNA PITPNM1 PKD1 PKM PKMYT1 PKN2 PKN3 PKP4 PLAT PLAUR PLCD3 PLCG1 PLEKHG2 PLIN3 PLK1 PLK2 PLK3 PLK4 PML PMS2 PNKP PNO1 POLA1 POLA2 POLB POLD1 POLD3 POLDIP3 POLE POLE2 POLE3 POLG2 POLH POLI POLQ POLR1A POLR1B POLR1D POLR1E POLR2A POLR2B POLR2C POLR2D POLR2E POLR2F POLR2G POLR2H POLR2I POLR2K POLR2L POLR3A POLR3B POLR3C POLR3D POLR3F POLR3G POLR3GL POLRMT PON2 POR PPA1 PPA2 PPARD PPFIA1 PPIA PPIB PPIE PPIG PPM1A PPM1D PPM1G PPME1 PPP1CA PPP1CB PPP1CC PPP1R10 PPP1R12A PPP1R15A PPP1R7 PPP2CA PPP2CB PPP2R1A PPP2R1B PPP2R2A PPP2R3C PPP2R5A PPP2R5C PPP2R5D PPP2R5E PPP3CA PPP3CC PPP4C PPP5C PPP6C PPRC1 PRDM2 PRDX1 PRDX2 PRDX3 PRIM2 PRKAA1 PRKAB1 PRKACA PRKAR1A PRKAR2A PRKCA PRKCD PRKCI PRKCZ PRKD3 PRKDC PRMT1 PRMT5 PRMT6 PRMT7 PRNP PROCR PROS1 PRP4K PRPF19 PRPF31 PRR3 PRSS23 PSAP PSEN1 PSEN2 PSIP1 PSMA1 PSMA5 PSMA7 PSMB8 PSMD1 PSMD10 PSMD14 PSMD6 PSME3 PSRC1 PTBP1 PTBP2 PTCH1 PTK2 PTK2B PTOV1 PTP4A1 PTPA PTPN11 PTPN12 PTPN13 PTPN14 PTPN23 PTPN6 PTPN9 PTPRJ PTPRU PTTG1 PURA PXN QKI QSOX1 QTGAL RAB11A RAB18 RAB1A RAB20 RAB3GAP1 RAB3IP RAB5A RAB7A RAB8A RABEP1 RABGGTB RAC1 RAC2 RAC3 RACGAP1 RACK1 RAD1 RAD17 RAD21 RAD23B RAD51 RAD51C RAD52 RAD54B RAD54L RAE1 RAF1 RAI1 RALA RALBP1 RALGAPB RAN RANBP1 RANBP10 RANBP2 RANBP3 RANBP6 RANBP9 RANGAP1 RAP1A RAPGEF1 RARA RASA1 RASSF1 RB1 RB1CC1 RBBP4 RBBP5 RBBP6 RBBP7 RBBP8 RBCK1 RBL1 RBM15 RBM17 RBM38 RBM8A RBMS1 RBMX RBPJ RBX1 RCC2 RCL1 RDX RECQL RECQL4 RECQL5 REEP4 REEP5 RELA RELB REST REV3L RFC2 RFC3 RFC4 RFC5 RFWD3 RGP1 RGS19 RHBDD1 RHEB RHOA RHOC RIC1 RICTOR RIOK1 RIOK2 RIOK3 RIPK1 RIPK2 RIT1 RLIM RMI1 RND3 RNF11 RNF139 RNF146 RNF168 RNF2 RNF20 RNF216 RNF26 RNF31 RNPS1 ROBO1 ROCK1 ROMO1 RPA1 RPA2 RPF1 RPL10 RPL10A RPL11 RPL13 RPL13A RPL14 RPL22 RPL23 RPL23A RPL24 RPL26 RPL26L1 RPL27A RPL28 RPL29 RPL30 RPL32 RPL35 RPL35A RPL36 RPL36A RPL39L RPL5 RPL7A RPL8 RPLP0 RPLP1 RPLP2 RPN1 RPP14 RPP38 RPP40 RPRD1A RPRD1B RPRD2 RPS10 RPS11 RPS12 RPS14 RPS15 RPS16 RPS17 RPS19 RPS20 RPS24 RPS25 RPS27A RPS29 RPS3 RPS5 RPS6KA1 RPS6KB1 RPS9 RPSA RPTOR RRAGB RRAGC RRAS RRBP1 RREB1 RRM1 RRM2 RRN3 RRP1 RRP9 RSL1D1 RTKN RTN4 RTRAF RUNX1 RUVBL1 RUVBL2 RWDD3 RYBP S100A10 S100A11 S100A14 S100A2 S100A6 SACK1G SAE1 SAP18 SAP30 SAR1A SAR1B SART3 SC5D SCAP SCD SCD5 SCNN1A SCO1 SCO2 SCP2 SCYL1 SDC4 SDCBP SDCCAG8 SDHA SDHB SDHC SDHD SEC13 SEC16A SEC24B SEH1L SEL1L SEMA3B SEMA3C SEMA7A SENP1 SENP7 SERBP1 SERINC1 SERPINE1 SERPINH1 SESN1 SESN2 SETD1A SETD1B SETD6 SETD7 SETDB1 SETMAR SETX SF1 SF3B1 SFI1 SFN SFPQ SGK1 SGO1 SGPL1 SGTA SH2D3A SH3BP4 SH3GL1 SHARPIN SHC1 SHCBP1 SHOC2 SIGMAR1 SIK2 SIL1 SIN3A SIN3B SIRT1 SIRT6 SIRT7 SIVA1 SKA2 SKA3 SKI SKP1 SKP2 SLBP SLC16A1 SLC29A1 SLC2A1 SLC2A8 SLC30A5 SLC31A1 SLC35F2 SLC39A1 SLC39A14 SLC39A6 SLC7A5 SLK SLPI SLU7 SMAD1 SMAD2 SMAD3 SMAD4 SMAD5 SMAD7 SMARCA1 SMARCA2 SMARCA4 SMARCA5 SMARCB1 SMARCC1 SMARCC2 SMARCD3 SMARCE1 SMC1A SMC2 SMC3 SMC4 SMC6 SMCR8 SMG1 SMG7 SMPD1 SMUG1 SMURF1 SMURF2 SMYD3 SNAP23 SNAPC4 SNAPIN SND1 SNIP1 SNRNP70 SNRPA SNRPB SNRPC SNRPD3 SNTA1 SNU13 SNW1 SNX2 SOCS3 SOD1 SOS1 SP100 SP3 SPAG9 SPAST SPEN SPG11 SPHK1 SPHK2 SPTAN1 SPTLC1 SQSTM1 SRC SREBF1 SREBF2 SRF SRPK1 SRPK2 SRRM1 SRRM2 SRRT SRSF1 SRSF2 SRSF4 SRSF5 SRSF6 SRSF7 SRXN1 SSB SSBP1 SSH1 SSH2 STAG1 STAG2 STAM STAM2 STAT1 STAT2 STAT3 STAT5B STAT6 STAU1 STIL STK10 STK11 STK24 STK25 STK26 STK4 STMN1 STX1A STX2 STX5 STX7 STXBP1 STXBP2 STXBP3 SUB1 SUMO1 SUN1 SUPT16H SUPT4H1 SUPT5H SURF1 SUV39H1 SUZ12 SVIL SYNCRIP SYNE1 SYNJ2 SYNRG SYTL1 TAB2 TAB3 TACO1 TADA3 TAF1 TAF11 TAF12 TAF13 TAF1C TAF1D TAF6 TAF7 TAF8 TALDO1 TAOK1 TAPBP TBC1D10B TBC1D13 TBC1D15 TBC1D2 TBC1D4 TBCB TBCD TBL1X TBL1XR1 TBP TCEA1 TCEA2 TCERG1 TCF20 TCF3 TCF7L2 TCHP TCOF1 TCP1 TDG TDRKH TEAD3 TEAD4 TEP1 TERF2 TES TESK1 TEX10 TFAP2A TFB2M TFDP1 TFE3 TFG TFPI TFRC TGFB1 TGFB1I1 TGFBI TGFBR1 TGFBR2 TGS1 THAP11 THBS1 THEM4 THOC1 THOC7 THTPA TICAM1 TIMP2 TINF2 TJP1 TK1 TKT TLN1 TM4SF1 TM7SF2 TMED2 TMEM208 TMF1 TNFAIP3 TNFRSF10A TNFRSF10B TNFRSF12A TNFRSF1A TNIP1 TNK2 TNKS TOP1 TOP1MT TOP2A TOP2B TOPBP1 TP53 TP53BP1 TP53BP2 TPR TPX2 TRAF3 TRAF3IP2 TRAF4 TRAIP TRIB2 TRIB3 TRIM24 TRIM25 TRIM28 TRIM33 TRIM37 TRIM68 TRIP10 TRIP13 TRIP6 TRPM7 TRRAP TSC1 TSC2 TSPAN4 TSPO TSR1 TTF1 TTK TTLL12 TUBA1A TUBB TUBB3 TUBB6 TUBGCP6 TWF2 TWNK TWSG1 TXLNA TXN TXNDC5 TXNIP TXNL1 TXNRD1 TYK2 TYMS U2AF2 UBA1 UBA2 UBA6 UBB UBC UBE2A UBE2C UBE2D1 UBE2D3 UBE2E1 UBE2G1 UBE2G2 UBE2I UBE2J1 UBE2M UBE2N UBE2T UBE2V2 UBE2W UBE3A UBL4A UBN1 UBQLN2 UBTF UCHL5 UFM1 UGCG UGP2 UIMC1 ULBP2 ULK3 UNG UPF1 UPF3A UPF3B USF2 USP1 USP10 USP12 USP13 USP16 USP21 USP22 USP28 USP34 USP38 USP4 USP45 USP48 USP7 USP8 UTP15 UTP18 UTP20 UTP4 UTP6 UTRN UVRAG VAMP2 VAMP8 VAPA VAPB VAV2 VCL VCP VDAC1 VDAC3 VEGFA VHL VPS13A VPS18 VPS26A VPS35 VPS37A VPS4A VPS4B VPS52 VPS53 VRK1 VRK3 VTI1A WASF1 WASL WDHD1 WDR1 WDR18 WDR36 WDR48 WDR5 WDR62 WDTC1 WEE1 WNK1 WRAP53 WRN WWOX WWTR1 XAB2 XIAP XPA XPC XPO1 XRCC1 XRCC4 XRCC5 XRCC6 XRN1 XRN2 YAF2 YAP1 YBX1 YES1 YIPF4 YIPF5 YKT6 YTHDC1 YTHDF1 YWHAB YWHAE YWHAG YWHAH YWHAQ YWHAZ YY1 YY1AP1 ZBTB17 ZBTB38 ZBTB4 ZBTB48 ZBTB7A ZCCHC8 ZFC3H1 ZFP36L1 ZFP91 ZFYVE26 ZMIZ1 ZMYM2 ZNF148 ZNF367 ZNF638 ZNF692 ZNF830 ZW10 ZWILCH ZWINT ZYX
Column: supplementary_tables_bib_170425_bbaf255.xlsx-S4-Unnamed_1

Genes (35): ABL1 AKT2 ARAF BCL2L1 BCR BIRC2 BRAF CDK4 CDKN1B CHEK2 EGFR ERBB2 ERBB3 HDAC5 HRAS KRAS LIMK1 MAPK1 MAPK9 MCL1 NFKB1 NOTCH1 NRAS NUP205 PARP1 PIK3CA PPM1D PRKDC RAC1 RELA ROCK1 SIRT7 SMARCA2 SMARCA4 SMARCB1
Column: supplementary_tables_bib_170425_bbaf255.xlsx-S5-Unnamed_1

Genes (29): ABL1 AKT2 ARAF ATR BCL2L1 BCR BIRC2 BRAF CASP8 CDK4 EGFR ERBB2 ERBB3 HDAC5 HRAS KRAS LIMK1 MAPK9 MCL1 MTOR NFKB1 PARP1 PIK3CA PPM1D RAC1 ROCK1 SIRT7 SMARCA2 SMARCA4
Column: supplementary_tables_bib_170425_bbaf255.xlsx-S5-Unnamed_4

Genes (24): BTG2 CREM CYFIP1 DDIT3 DLAT DUSP6 GALNT1 GOLM1 HMGA2 HRAS KRT19 LASP1 MAPK1 MECP2 MYSM1 NDEL1 NRAS NT5C PLK2 POLH SIRT2 SMAD7 SMARCA2 TXNL1
Column: supplementary_tables_bib_170425_bbaf255.xlsx-S6-Table_S6_Top_driver-essential_gene_pairs_by_gene_uniqueness_index

Genes (24): BTG2 CREM DDIT3 DLAT DUSP6 GALNT1 GOLM1 HMGA2 HRAS KRAS KRT19 LASP1 MECP2 MTOR MYSM1 NDEL1 NRAS NT5C PLK2 POLH SIRT2 SMAD7 SMARCA2 TXNL1
Column: supplementary_tables_bib_170425_bbaf255.xlsx-S6-Unnamed_3

Paper: PMC12145226
